Source: Rummagene, which extracts columns of genes from supplementary tables. Genes are given as human symbols even where the study used another organism, and not in the table's order.

Genes (95): ABCC1, ABCG2, ACACA, ADH1C, ADRA1A, ADRA1B, ADRA1D, ADRA2A, ADRA2C, ADRB1, ADRB2, AHR, AKR1C1, AKT1, ALOX5, APOB, BCL2, CASP3, CAV1, CCNB1, CCND1, CES1, CHRM1, CHRM2, CHRM3, CHRM4, CHUK, COL3A1, CXCL2, CYP19A1, CYP1A1, CYP1A2, CYP3A4, DPP4, DRD1, EGF, ESR1, F7, GJA1, GOT1, GSR, HIF1A, HMGCR, HMOX1, HSPA5, HSPB1, ICAM1, IFNG, INSR, KCNH2, LDLR, LTA4H, MAOA, MAPK1, MAPK3, MMP1, MMP2, MMP9, MTTP, MYC, NCF1, NFKBIA, NOS2, NOS3, NR1I2, NR1I3, NR3C2, OPRD1, OPRM1, PKIA, PON1, PPARD, PPARG, PRKCA, PTGS1, PTGS2, RB1, RELA, RXRA, SCN5A, SELE, SERPINE1, SLC2A4, SLC6A2, SLC6A4, SOAT2, SOD1, SPP1, STAT1, TNFAIP6, TOP1, TP53, UGT1A1, VCAM1, VEGFA
Column: genes-15-00392.nxml-Table_2-Targets

Genes (7): ESR1, HIF1A, MAPK1, MAPK3, MYC, RELA, TP53
Column: genes-15-00392.nxml-Table_3-Target_Gene_Symbol

Paper: PMC11048873
